Paper: PMC10010312
Source: Rummagene, which extracts columns of genes from supplementary tables. Genes are given as human symbols even where the study used another organism, and not in the table's order.

Column: crc-21-0153-s01.docx-0-Gene
Caption: cohort of patients with RCC treated with the anti-PD-1 inhibitor nivolumab was accessed as **Supplementary Data**  40 gene IL-2 response classifier and related immune cell types  Click here for additional data file
Genes (20): TREM1, FCGR3B, CXCL2, ATP6V1B1, IL1RN, ZNF853, COL4A4, SDC1, GZMA, STEAP3, S100A9, F5, PCOLCE2, CP, CYP1B1, EREG, FCN1, MUC17, IGSF9, TUBA3D

Column: crc-21-0153-s01.docx-0-Gene_1
Genes (20): B4GALNT3, SHISAL1, ANGPTL4, CCL2, MAP7D2, SLITRK4, FPR2, AQP9, CD300E, HLF, APOBEC3A, SHISA9, LILRA5, TJP3, NNMT, GJB2, HP, LRRN4CL, APOL1, MEFV

Column: crc-21-0153-s01.docx-1-Immune_genes_in_40_gene_classifier
Genes (18): EREG, MEFV, CD300E, SDC1, FCGR3B, CXCL2, IL1RN, GZMA, FPR2, HP, LILRA5, TREM1, AQP9, APOL1, MUC17, FCN1, CCL2, S100A9
